Source: Rummagene, which extracts columns of genes from supplementary tables. Genes are given as human symbols even where the study used another organism, and not in the table's order.

Genes (17): CCND1, CCND2, CCND3, CDK6, EGFR, EPHB4, FGF19, FGF3, FGF4, HGF, MCL1, MET, PIK3CA, PIM1, SOX2, TP53, VEGFA
Column: ONCO-25-e881.nxml--Gene_variation
Caption: The conventional histology examination from February 20**1**  Sequencing resultsGeneTP53CCND1EGFRMETPIK3CACDK6HGFSOX2CCND3CDKN2A/BFGF19FGF3FGF4PIM1VEGFA

Genes (14): CCND1, CCND3, CDK6, EGFR, FGF19, FGF3, FGF4, HGF, MET, PIK3CA, PIM1, SOX2, TP53, VEGFA
Column: ONCO-25-e881.nxml--Unnamed_3
Caption: The conventional histology examination from February 20**1**  Sequencing resultsGeneTP53CCND1EGFRMETPIK3CACDK6HGFSOX2CCND3CDKN2A/BFGF19FGF3FGF4PIM1VEGFA

Paper: PMC7288663
